Paper: PMC13606957
Gene lists read by software from the paper's tables and supplementary files (Rummagene). Names were converted to human gene symbols, whatever the organism studied; row order is not kept.

Column: pone.0358765.s001.pdf-0-OLINK
Genes (36): AXL, ALCAM, BTN3A2, ARNT, ALDH1A1, CA1, BAG6, ANGPTL7, AREG, ANXA11, APLP1, ACP6, BIRC2, AHCY, C2, ANG, ARG1, AXIN1, C1QTNF1, ANGPT2, ANXA4, ANGPTL3, ANPEP, CA3, APOM, ADGRG2, ADA, BACH1, APEX1, ADGRE2, NGF, ARTN, AOC3, CA13, AZU1, ANGPTL1

Column: pone.0358765.s001.pdf-0-STRING
Genes (37): ADGRE2, ADGRG2, ARNT, ALCAM, AREG, APEX1, ANGPTL7, BLMH, ADA, BTN3A2, ARTN, AOC3, ANGPTL1, CA1, ANXA4, ALDH1A1, C1QTNF1, ANPEP, APOM, APLP1, NGF, ANGPTL3, AZU1, BIRC2, ARG1, AXL, ANGPT2, CA3, ANG, BAG6, CA13, ACP6, AXIN1, AHCY, ANXA11, C2, BACH1

Column: pone.0358765.s001.pdf-1-OLINK
Genes (40): CASP3, CD83, CCL15, CD5, CDH2, CCL28, CD244, CCL16, CDH1, CD2AP, CCL14, CCL25, CCL20, CD164, CCL4, CCL24, CCL5, CCL19, CD93, CCL11, CD46, CCDC80, CANT1, CDSN, CD79B, CCL18, CD163, CDCP1, CD8A, CD40, CDHR5, CCL23, CD59, CCL3, CD6, CDH5, CFHR5, CD1C, CES1, CD28

Column: pone.0358765.s001.pdf-1-STRING
Genes (41): CD59, CCDC80, CCL15, CDH1, CDH5, CCL4, CD1C, CCL5, CDSN, CD164, CD28, CASP8, CD83, CD8A, CD244, CD6, CCL25, CCL20, CD2AP, CCL3, CD79B, CD163, CCL23, CANT1, CCL18, CD5, CCL24, CES1, CCL11, CCL16, CDHR5, CD93, CDCP1, CCL19, CFHR5, CCL14, CCL28, CDH2, CD46, CASP3, CD40

Column: pone.0358765.s001.pdf-2-OLINK
Genes (41): CR2, CXCL16, CLEC7A, CPB1, CLUL1, CLEC4D, CRKL, CXCL1, CLEC5A, CLMP, CPA1, CNTN1, CST3, COMT, COL1A1, CXADR, CXCL10, COL18A1, CLEC6A, CXCL11, CHL1, CHIT1, COMP, CLSTN2, CLEC4A, CXCL5, CXCL12, CLEC4G, CTSO, CSTB, CX3CL1, CRTAC1, CTSH, CLEC4C, CSF1, CNDP1, CHRDL2, CST5, CKAP4, CNTNAP2, CTSZ

Column: pone.0358765.s001.pdf-2-STRING
Genes (42): CXADR, CRKL, CNTNAP2, CRTAC1, CPA1, CST3, CLEC5A, CTSO, COL1A1, CSTB, COMP, CKAP4, CTSD, CX3CL1, CSF1, CPB1, CXCL16, CTSH, CXCL10, CR2, CTSZ, CNDP1, CLEC4A, CHRDL2, CST5, CLEC4C, CXCL12, CLEC4D, CLEC7A, CHL1, CXCL11, CLMP, CNTN1, CHIT1, CLUL1, CLEC4G, COL18A1, CXCL5, CLEC6A, COMT, CXCL1, CLSTN2

Column: pone.0358765.s001.pdf-3-OLINK
Genes (33): ENG, ENTPD5, CXCL9, DCTN1, FAM3C, DPP10, FAP, DFFA, F11, EIF5A, DCBLD2, DPP7, DAPP1, F7, DDC, ENO2, RIGI, EGFR, DPP4, S100A12, DIABLO, FABP4, EPHB4, EDAR, EIF4G1, DGKZ, FAM3B, DLK1, ENPP7, DAB2, EGLN1, DNER, EFEMP1

Column: pone.0358765.s001.pdf-3-STRING
Genes (34): DCBLD2, CXCL9, DLK1, DNER, F11, DFFA, FAM3B, EPHB4, ENG, EGFR, F7, DCTN1, S100A12, FABP4, DDC, ENPP7, EIF5A, EIF4G1, DAPP1, DPP4, DPP7, FAP, ENTPD5, EFEMP1, DPP10, EGLN1, RIGI, DAB2, EDAR, FAM3C, DIABLO, EPCAM, DGKZ, ENO2

Column: pone.0358765.s001.pdf-4-OLINK
Genes (34): FGF2, GP6, HDGF, FETUB, FCN2, HGF, FXYD5, GLRX, GRAP2, HNMT, GRN, HSD11B1, ICAM2, GALNT3, FCGR2A, FCRL6, GLB1, FGF19, FCGR3B, FKBP4, GP1BA, GDF15, HEXIM1, HCLS1, FBP1, ICA1, GAL, FCRL3, GNLY, GDNF, GAS6, FCRL1, ICAM1, GHRL

Column: pone.0358765.s001.pdf-4-STRING
Genes (40): GP1BA, HNMT, GAS6, FETUB, GAL, GLRX, FCGR3B, GNLY, LGALS3, LGALS4, GLB1, GP6, FCN2, FCRL3, FCGR2A, GALNT3, HGF, ICAM1, FLT3LG, GHRL, HEXIM1, FGF2, FGF21, HCLS1, GDF15, ICA1, HSD11B1, HDGF, GRN, FGF19, FKBP4, ICAM2, FXYD5, FBP1, FCRL1, GRAP2, FCRL6, FGF23, GDNF, FGF5

Column: pone.0358765.s001.pdf-5-OLINK
Genes (29): IGFBP3, IL7R, IL1R1, IL12RB1, IL20RA, IL17C, IL1R2, IL2, IL12B, IGFBP1, IL6R, IL4, IL5, IL7, IRAK4, IGFBP6, IL17RA, IL13, IL2RB, IGFBPL1, IFNLR1, IL10, IL10RB, IGFBP7, IL18, IFNG, IL6, IRAK1, IL17A

Column: pone.0358765.s001.pdf-5-STRING
Genes (41): IL2RA, IL18BP, IL7, IL15RA, IL18, IL2, IRAK4, IGFBP6, IL22RA1, IL17C, IL13, IFNG, IL10RB, IL6, IFNLR1, IGFBP2, IL7R, IGFBP1, IL6R, IGFBPL1, IL10RA, IRAK1, IL2RB, IL4, IL17RA, IGFBP7, IL20RA, IL12RB1, IL18R1, IGFBP3, IL17A, IL33R, IL12B, IL10, IL20, IL24, IL33, IL5, IL36R, CXCL8, IL1A

Column: pone.0358765.s001.pdf-6-OLINK
Genes (30): JUN, KIT, LIFR, ITM2A, ITGA11, LILRB1, KLK10, LILRB5, LIF, ITGA6, KLRD1, LCN2, LILRB4, LRP11, ITGAM, KRT19, LILRB2, LRIG1, KLK6, KYAT1, LY75, ITGB2, LILRA5, LAG3, LTBP2, ITGB6, KPNA1, LAMP3, ITGB7, LTBR

Column: pone.0358765.s001.pdf-6-STRING
Genes (33): KYAT1, LIFR, LILRB5, LILRB4, LILRB1, KLK10, ITGAM, LILRA5, KLK6, LRIG1, LIF, ITGB6, LY75, TGFB1, LTBR, ITM2A, F11R, LTBP2, LDLR, LCN2, KPNA1, ITGB7, LAG3, KLRD1, JUN, LILRB2, LRP11, ITGA6, KIT, KRT19, LAMP3, ITGB2, ITGA11

Column: pone.0358765.s001.pdf-7-OLINK
Genes (36): NPTXR, MBL2, NRTN, MMP10, CCL2, NRP1, NF2, MB, NADK, NECTIN2, MGMT, NPDC1, MFAP5, MMP9, NFATC3, CCL13, MILR1, NCAM1, MPO, MEGF9, MET, METRNL, MMP2, NID1, CCL8, MASP1, MEPE, NQO2, NOMO1, MEP1B, MCFD2, NOTCH1, NCR1, NTF3, CCL7, MMP3

Column: pone.0358765.s001.pdf-7-STRING
Genes (38): NPTXR, MGMT, MMP3, NADK, NOTCH1, MBL2, MEGF9, MMP9, MEP1B, NRP1, NQO2, NCAM1, CCL2, MMP10, MPO, NTF3, MFAP5, NFATC3, MILR1, NCR1, MASP1, NOMO1, NPDC1, MCFD2, NOTCH3, MMP2, CCL7, MMP1, NF2, MET, NRTN, MEPE, NECTIN2, MB, CCL13, NID1, METRNL, CCL8

Column: pone.0358765.s001.pdf-8-OLINK
Genes (37): HSPG2, PON3, PLA2G7, PIK3AP1, PRDX5, PI3, CD274, PAM, PRCP, PRDX3, PLXNB2, PAG1, PADI2, PTH1R, PRSS2, PSIP1, PTPRS, SFTPD, OSMR, PECAM1, PGLYRP1, PCSK9, PROC, PRTN3, PRDX1, QDPR, OSM, PLTP, SPP1, PILRB, PRKCQ, NTF4, PPP1R9B, PLXNA4, PPP1R2, PCOLCE, TNFRSF11B

Column: pone.0358765.s001.pdf-8-STRING
Genes (39): PAG1, PRTN3, PLTP, PAM, PSIP1, PECAM1, PADI2, PPP1R9B, PRCP, SPP1, OSM, NTF4, PI3, OSMR, PROC, PRDX5, HSPG2, PLXNB2, PDGFRA, QDPR, PCSK9, PTPRS, PRDX1, PILRB, SFTPD, PGLYRP1, PRSS2, PTH1R, PLXNA4, PLA2G7, PCOLCE, PRKCQ, SERPINE1, PRDX3, PON3, PPP1R2, PIK3AP1, TNFRSF11B, CD274

Column: pone.0358765.s001.pdf-9-OLINK
Genes (36): SSC4D, SPRY2, SELE, SIGLEC7, SH2D1A, SELL, SRPK2, SAA4, KITLG, SCGB3A2, SIRT2, SIT1, REG3A, SEMA3F, SERPINA5, SERPINB8, SLAMF1, SERPINB6, SH2B3, SOD1, REG1A, SOST, REG4, SDC4, SELP, SNAP23, RNASE3, ROR1, SPON1, RTN4R, SPARCL1, RETN, S100P, SULT1A1, SERPINA7, RARRES2

Column: pone.0358765.s001.pdf-9-STRING
Genes (38): SULT1A1, SOST, S100P, SRPK2, IL33R, SH2D1A, SERPINB6, KITLG, SERPINB8, RNASE3, SELL, SDC4, SPRY2, SOD1, SAA4, ROR1, SNAP23, SIGLEC7, SIRT2, SH2B3, SELP, SERPINA7, SEMA3F, SERPINA5, REG3A, SELE, REG4, SIRPA, RARRES2, SLAMF1, RETN, SCGB3A2, SSC4D, REG1A, SIT1, SPON1, SPARCL1, RTN4R

Column: pone.0358765.s001.pdf-10-OLINK
Genes (33): TNC, STC1, TANK, STAMBP, TNFRSF1A, TGFBI, THOP1, TIE1, TIMP1, TGFA, TRAF2, TNXB, TFF2, TNFRSF14, TIMP4, TNFSF13B, SUMF2, THBS4, TREML2, TNFRSF9, TIMD4, TINAGL1, TFF3, TPSAB1, TNFRSF1B, TRRAP, TGFBR3, TNFRSF10C, TCN2, TFPI, TNFSF14, TNF, LTA

Column: pone.0358765.s001.pdf-10-STRING
Genes (35): TANK, TNFRSF10C, SUMF2, TRAF2, TIE1, TNFRSF1B, TNFRSF1A, TFF3, TCN2, ACP5, TNXB, TPSAB1, TNFSF13B, THOP1, THBS4, TFPI, TNF, STAMBP, TNFRSF14, TNFSF14, TFRC, TIMP4, TGFA, TNC, TIMD4, TIMP1, TGFBI, TGFBR3, PLAT, STC1, TFF2, LTA, TINAGL1, TNFRSF9, TREML1

Column: pone.0358765.s001.pdf-11-OLINK
Genes (17): VCAM1, VASN, VCAN, TXNDC5, TRIM5, USP8, TREM1, TYMP, TSHB, TRIM21, TSLP, TYRO3, TNFSF12, ZBTB16, TNFSF11, UMOD, PLAUR

Column: pone.0358765.s001.pdf-11-STRING
Genes (20): TYMP, TYRO3, TRIM21, VASN, USP8, TSHB, VCAN, VCAM1, PLAUR, TREM1, VWF, UMOD, TNFSF11, TNFSF12, TXNDC5, TSLP, ZBTB16, PLAU, VEGFA, TRIM5

Column: pone.0358765.s002.pdf-0-Protein
Genes (14): CDH2, FLT3LG, TNFRSF11B, CRTAC1, GDF15, PLAT, KIT, FAS, TFPI, SOST, CDCP1, CR2, LGALS4, CHIT1

Column: pone.0358765.s002.pdf-0-Protein_1
Genes (14): ACP5, NPPB, REG4, PDGFRA, LDLR, LAMP3, SIGLEC7, CSTB, EFEMP1, CA3, IGFBP7, TFF2, CXCL9, SERPINE1

Column: pone.0358765.s002.pdf-0-Protein_2
Genes (13): SPON1, IL18R1, EGFR, MEPE, TIMP4, FBP1, FABP4, IL7, SELL, APLP1, GAL, OSMR, CCL11
